Source: Rummagene, which extracts columns of genes from supplementary tables. Genes are given as human symbols even where the study used another organism, and not in the table's order.

Genes (29): RAB33B, SLC35A2, ATP7B, HERC1, COPA, AP3D1, ATP7A, ARFGEF2, FGD1, DYM, LARGE1, MBTPS1, DENND5A, RAB39B, FKRP, ATP6V1A, TRIP11, TRAPPC2, GORAB, AP1S2, ATP6V1E1, ATP2C1, ATXN2, OSBPL2, GOSR2, SLC35A1, VPS53, TRAPPC11, TMEM165
Column: ijmm-47-04-04871.nxml--Gene
Caption: genetic diseases caused by mutations in genes encoding Golgi resident proteins is presented in **Table I**  Human diseases caused by mutations in genes encoding Golgi resident proteinsAP1S2AP3D1ARFGEF2ATP2C1ATP6V1AATP6V1E1ATP6VOA2ATP7AATP7BATXN2Bicaudal-DCOGCOPADENND5ADYMFGD1FKRPFukutinGOSR2HERC1LARGEOSBPL2RAB33BRAB39BS1PSCYL1BP1SLC35A1SLC35A2TMEM165TRAPPC11TRAPPC2TRIP11VPS53

Paper: PMC7891830
